Paper: PMC8273378
Gene lists read by software from the paper's tables and supplementary files (Rummagene). Names were converted to human gene symbols, whatever the organism studied; row order is not kept.

Column: DataSheet1.docx-1-Antigen
Caption: Click here for additional data file
Genes (5): ATF6 STAT3 ATF4 CYP2E1 DDIT3
